Source: Rummagene, which extracts columns of genes from supplementary tables. Genes are given as human symbols even where the study used another organism, and not in the table's order.

Genes (32): DOLPP1 UBE2I MELK RPL10 USPL1 PCBP2 GABBR1 NEXN CABIN1 UQCRB NF1 ATXN2 SIGMAR1 PPP1R12C RNH1 HNRNPDL PFKM RBM38 NRCAM ARRB2 AP1G2 WDR45 DAZAP1 MTA1 PAN2 OS9 PSMD4 BAG6 PEX19 ELOC ZCCHC17 KIF1C
Column: elife-17820-supp2.xlsx-Sheet1-Supp_File_2_Genes_Analyzed
Caption: targets of interest to the ALS/FTD disease continuum. We selected 13 exons (listed in **Supplementary file 2**)  Genes analyzed.Names and genomic locations of genes with cassette exon inclusion/exclusion analyzed by RT-PCR (*p<0.05, **p<0.01, ***p<0.001), ****p<0.0001).DOI: http://dx.doi.org/10.7554/eLife.17820.020

Paper: PMC5050020
